Source: Rummagene, which extracts columns of genes from supplementary tables. Genes are given as human symbols even where the study used another organism, and not in the table's order.

Genes (9): SPHKAP TRPS1 ARRDC4 LCORL TMEM107 DYNC1I2 ADARB1 PCDH17 PDE4B
Column: main.nxml-Table_1-Prioritized_Gene

Genes (30): BCAR1 WFS1 CD19 TCF7L2 IL27 RBFOX1 CDKAL1 IP6K2 NRXN1 CTRL POM121C DCPH1 KIF11 FTO SPDYE5 MT1F GCKR C3orf62 CKAP5 PSIP1 NFE2L3 ARHGAP1 IMPDH2 MYOC DGKZ THADA NCKIPSD CELSR3 SGCZ FIGN
Column: mmc1.pdf-15-GENE

Paper: PMC12887792
